Paper: PMC4640938
Gene lists read by software from the paper's tables and supplementary files (Rummagene). Names were converted to human gene symbols, whatever the organism studied; row order is not kept.

Column: v1.xml-Table_1-Genesymbol
Genes (5): F5 PAPPA2 NOS3 MTHFR AGT
